Paper: PMC4251850 (part 3 of 5)
Source: Rummagene, which extracts columns of genes from supplementary tables. Genes are given as human symbols even where the study used another organism, and not in the table's order.

Column: 12953_2014_50_MOESM2_ESM.xlsx-2_data_compilation-HPDE_or_Panc_versus_Exocarta_june2013
Genes (1148): A2M, A2ML1, AARS1, AASDHPPT, ABCC1, ABCC9, ABCG2, ABHD14B, ABI3BP, ACAA2, ACAT1, ACAT2, ACLY, ACO1, ACOT7, ACP1, ACP2, ACSL4, ACTA1, ACTA2, ACTB, ACTBL2, ACTG1, ACTL6A, ACTN1, ACTN4, ACTR1A, ACTR2, ACTR3, ACY1, ADAM10, ADAM9, ADAMTS1, ADGRG4, ADH5, ADK, ADSL, AFDN, AGR2, AGRN, AHCTF1, AHCY, AHNAK, AHSA1, AHSG, AK1, AK2, AKR1A1, AKR1B1, AKR7A2, ALCAM, ALDH1A1, ALDH3B1, ALDOA, ALDOC, ANG, ANGPTL4, ANKFY1, ANO6, ANP32B, ANPEP, ANXA1, ANXA11, ANXA13, ANXA2, ANXA3, ANXA4, ANXA5, ANXA6, ANXA7, ANXA8, AP1M1, AP1S1, AP2A1, AP2A2, AP2M1, APEH, APLP2, APOA1, APOA2, APOD, APOE, APP, APRT, ARF1, ARF3, ARF4, ARF5, ARF6, ARHGAP1, ARHGDIA, ARHGEF1, ARL3, ARL8B, ARPC1A, ARPC1B, ARPC2, ARPC3, ARPC5, ARPC5L, ARRDC1, ARSF, ASAH1, ASNS, ASS1, ATIC, ATP1A1, ATP1B1, ATP1B3, ATP2B1, ATP2B4, ATP5F1B, ATP6AP1, ATP6AP2, ATP6V0C, ATP6V0D1, ATP6V1A, ATP6V1C1, ATP6V1C2, ATRN, AXL, AZGP1, B2M, B3GAT3, B4GALT1, BAIAP2, BAIAP2L1, BASP1, BAX, BCAM, BCR, BGN, BKGD, BLMH, BLVRA, BLVRB, BSG, BST2, BUB3, C19orf18, C1QTNF3, C1R, C3, CA2, CAB39, CACNA2D1, CACYBP, CAD, CALM2, CALR, CALU, CAND1, CANX, CAP1, CAPG, CAPN1, CAPN2, CAPN5, CAPN7, CAPNS1, CAPZA1, CAPZA2, CAPZB, CASP14, CAT, CAV1, CAVIN1, CBR1, CBR3, CC2D1A, CCT2, CCT3, CCT4, CCT5, CCT6A, CCT7, CCT8, CD109, CD151, CD276, CD44, CD46, CD47, CD55, CD59, CD5L, CD63, CD70, CD81, CD82, CD9, CDC37, CDC42, CDH1, CEL, CFAP20, CFB, CFD, CFH, CFI, CFL1, CFL2, CHID1, CHMP1A, CHMP1B, CHMP2A, CHMP2B, CHMP4B, CHMP5, CHMP6, CHST14, CIB1, CKB, CLDN1, CLDN3, CLDN4, CLDN7, CLEC11A, CLIC1, CLIC3, CLIC4, CLSTN1, CLTC, CLU, CMBL, CMPK1, CNDP2, CNGB1, CNOT12, CNP, COL12A1, COL18A1, COL1A1, COL4A2, COL5A2, COL6A1, COL6A2, COL7A1, COLGALT1, COPA, COPB1, COPB2, COPS3, COPS4, COPS8, CORO1B, CORO1C, COTL1, CP, CPD, CPNE1, CPNE3, CPNE8, CPVL, CRABP2, CRK, CRNN, CRTAP, CRYAB, CRYZ, CS, CSE1L, CSF1, CSPG4, CSRP1, CST3, CSTB, CTNNA1, CTNND1, CTSA, CTSB, CTSC, CTSD, CTTN, CUTA, CXCL16, CYFIP1, CYRIB, DAG1, DARS1, DBI, DCD, DCTN1, DCTN2, DCXR, DDAH1, DDAH2, DDB1, DDR1, DDT, DDX3X, DDX5, DEFA1, DERA, DHX9, DIP2B, DIP2C, DKK1, DKK3, DLD, DLG1, DNAJA1, DNAJA2, DNAJB1, DNAJC13, DNAJC7, DNASE1L1, DNM2, DNPEP, DNPH1, DPP3, DPYSL2, DSC2, DSG2, DSP, DSTN, DUT, DYNC1H1, ECE1, ECH1, ECM1, EDIL3, EEF1A1, EEF1A2, EEF1D, EEF1E1, EEF1G, EEF2, EFEMP1, EFNB1, EGFR, EHD1, EHD2, EHD3, EHD4, EIF2S1, EIF2S3, EIF3A, EIF3B, EIF3C, EIF3E, EIF3H, EIF3I, EIF4A1, EIF4A2, EIF4A3, EIF4E, EIF4G1, EIF4H, EIF5A, EIF6, ELOC, ENG, ENO1, ENO2, ENO3, EPB41L2, EPCAM, EPHA2, EPHA5, EPHB2, EPHB4, EPPK1, EPRS1, EPS8, ERAP1, ERO1A, ESD, ETFA, EXOC4, EXT2, EZR, F11R, F3, F5, F7, FAH, FAM234A, FASN, FAT2, FAT4, FBL, FBLN1, FBN1, FDPS, FEN1, FGFRL1, FH, FIGNL1, FKBP1A, FKBP4, FLG2, FLNA, FLNB, FLNC, FLOT1, FLOT2, FN1, FSCN1, FST, FTH1, FTL, FUCA1, FUCA2, G6PD, GAA, GALM, GANAB, GAPDH, GART, GAS6, GCN1, GCNT2, GDF15, GDI1, GDI2, GFPT1, GFUS, GGCT, GGH, GIPC1, GLB1, GLG1, GLIPR2, GLO1, GLUD1, GLUL, GM2A, GNA11, GNA13, GNAI2, GNAI3, GNAQ, GNAS, GNB1, GNB2, GNB4, GNG12, GNG5, GNPDA1, GNPTG, GOLGA7, GOT1, GOT2, GPC1, GPC4, GPI, GPRC5A, GPRC5C, GPX4, GRB2, GRHPR, GRN, GSN, GSR, GSS, GSTM3, GSTO1, GSTP1, GUSB, H1-5, H2AC12, H2AC18, H2AC21, H2AC25, H2AC8, H2AJ, H2AZ2, H2BC21, H2BC5, H3-3A, H3C12, H3C14, H4C2, HAPLN3, HBA2, HBB, HBD, HEBP2, HINT1, HLA-A, HLA-B, HLA-C, HLA-DQA1, HNRNPA1, HNRNPA2B1, HNRNPC, HNRNPF, HNRNPK, HNRNPL, HP, HPCAL1, HPR, HPRT1, HPX, HRAS, HRG, HSD17B10, HSD17B4, HSP90AA1, HSP90AB1, HSP90B1, HSPA13, HSPA1A, HSPA1B, HSPA1L, HSPA4, HSPA5, HSPA8, HSPA9, HSPB1, HSPD1, HSPE1, HSPG2, HSPH1, HTATIP2, HTRA1, HUWE1, HYOU1, IARS1, ICAM1, ICAM5, IDH1, IFITM2, IFITM3, IFT140, IGF2R, IGFBP3, IGFBP4, IGFBP6, IGFBP7, IGK, IGL, IGSF8, IL1RN, IL6ST, IMPDH2, INHBA, INHBB, IPO5, IQGAP1, ITGA2, ITGA3, ITGA5, ITGA6, ITGAV, ITGB1, ITGB3, ITGB4, ITGB5, ITM2B, ITSN2, IVL, JUP, KPNB1, KRAS, L1CAM, LAMA3, LAMA4, LAMA5, LAMB1, LAMB2, LAMB3, LAMC1, LAMC2, LAMP1, LAMP2, LAP3, LCN2, LDHA, LDHAL6B, LDHB, LFNG, LGALS1, LGALS3, LGALS3BP, LGALS7, LGALS8, LHFPL2, LIN7C, LMAN2, LMNA, LOXL2, LRP1, LRPPRC, LRRC15, LRRC57, LSR, LTA4H, LTBP1, LTBP2, LTBP3, LTF, LYPLA2, LYZ, MACROH2A1, MAN2A1, MAP4K4, MARCKS, MARCKSL1, MCAM, MDH1, MDH2, ME1, MEGF8, MELTF, MEST, METRNL, MFGE8, MGAT1, MGRN1, MIF, MITD1, MMP2, MMP7, MPZL1, MRC2, MSN, MTAP, MTHFD1, MUC1, MUC16, MUC5AC, MVB12A, MVB12B, MVP, MXRA5, MXRA8, MYADM, MYH10, MYH9, MYL6, MYL6B, MYO1B, MYO1C, MYO6, NACA, NAGK, NAGLU, NAMPT, NAP1L4, NAPA, NAPG, NARS1, NCKAP1, NCSTN, NEDD4, NEDD4L, NEDD8, NEU1, NHERF1, NIBAN2, NID1, NIT2, NME2, NOMO1, NONO, NOTCH1, NPEPPS, NPM1, NPNT, NQO2, NRAS, NRP1, NT5C, NT5E, NUCB1, NUCB2, NUCLEOLIN, NUDT5, NUTF2, OFD1, OLA1, OTUB1, P3H1, P4HB, PA2G4, PACSIN2, PACSIN3, PAFAH1B1, PAFAH1B2, PAICS, PAM, PARK7, PARP4, PCBD1, PCBP1, PCNA, PCSK9, PDCD10, PDCD5, PDCD6, PDCD6IP, PDGFA, PDIA3, PDIA4, PDIA6, PDXK, PEBP1, PEDS1-UBE2V1, PEF1, PEPD, PFAS, PFKP, PFN1, PFN2, PGAM2, PGD, PGK1, PGLS, PGM1, PHGDH, PHPT1, PIP4K2C, PKD1, PKM, PLAU, PLEC, PLEKHB2, PLEKHG3, PLOD1, PLOD2, PLOD3, PLP2, PLS1, PLSCR1, PLSCR3, PLTP, PLXNA1, PLXNB2, PPA1, PPIA, PPIB, PPL, PPP1CA, PPP1CB, PPP1CC, PPP1R7, PPP2CA, PPP2R1A, PPP2R1B, PRCP, PRDX1, PRDX2, PRDX3, PRDX4, PRDX5, PRDX6, PRKAR2A, PRKCSH, PRKDC, PRNP, PROS1, PRSS23, PRSS8, PSAP, PSAT1, PSMA1, PSMA2, PSMA3, PSMA4, PSMA5, PSMA6, PSMA7, PSMB1, PSMB10, PSMB2, PSMB3, PSMB4, PSMB5, PSMB6, PSMB7, PSMB8, PSMB9, PSMC2, PSMC4, PSMC5, PSMC6, PSMD11, PSMD12, PSMD13, PSMD14, PSMD2, PSMD3, PSMD6, PSMD7, PSME1, PSME2, PSME3, PTBP1, PTGFRN, PTGR1, PTK7, PTP4A2, PTPRA, PTPRF, PTPRJ, PTPRK, PTTG1IP, PTX3, PXDN, PYGB, PYGL, PZP, QDPR, QPCT, QSOX1, RAB10, RAB11A, RAB11B, RAB13, RAB14, RAB15, RAB1A, RAB1B, RAB21, RAB22A, RAB27B, RAB2A, RAB33B, RAB34, RAB35, RAB4B, RAB5A, RAB5B, RAB5C, RAB6A, RAB6B, RAB7A, RAB8A, RAB8B, RAC1, RAC2, RAC3, RACGAP1, RACK1, RALA, RALB, RAN, RAP1A, RAP1B, RAP2A, RAP2B, RAP2C, RARS1, RBM3, RBP4, RCC2, RDX, RHEB, RHOA, RHOB, RHOC, RHOF, RHOG, RIDA, RNH1, RNPEP, RP2, RPL10, RPL10A, RPL11, RPL12, RPL14, RPL15, RPL18, RPL22, RPL23, RPL24, RPL26L1, RPL27, RPL28, RPL29, RPL3, RPL30, RPL31, RPL34, RPL35A, RPL37A, RPL4, RPL5, RPL6, RPL8, RPLP0, RPLP1, RPLP2, RPS10, RPS11, RPS13, RPS14, RPS15A, RPS16, RPS18, RPS19, RPS2, RPS20, RPS21, RPS24, RPS25, RPS27A, RPS28, RPS29, RPS3, RPS3A, RPS4X, RPS5, RPS7, RPS8, RPS9, RPSA, RRAS, RRAS2, RREB1, RSU1, RTN4, RUVBL1, RUVBL2, S100A10, S100A11, S100A13, S100A14, S100A16, S100A4, S100A6, S100A8, S100A9, S100P, SAA1, SAA4, SCAMP2, SCAMP3, SCARB1, SCARB2, SCIN, SCN10A, SCPEP1, SCRIB, SDC1, SDC2, SDC4, SDCBP, SDCBP2, SDF4, SEC13, SEC31A, SECTM1, SERBP1, SERINC1, SERINC5, SERPINA5, SERPINB1, SERPINB3, SERPINB4, SERPINB6, SERPINE1, SERPINE2, SERPING1, SET, SFN, SFRP1, SFT2D2, SH3BGRL, SH3BGRL3, SH3BP4, SHMT2, SLC12A2, SLC12A7, SLC16A1, SLC16A3, SLC1A4, SLC1A5, SLC29A1, SLC2A1, SLC35F6, SLC38A1, SLC38A2, SLC39A14, SLC3A2, SLC44A1, SLC44A2, SLC5A6, SLC7A5, SLIT2, SLPI, SMC1A, SMC2, SMC3, SNAP23, SND1, SNRPD1, SNRPD2, SNRPE, SNX12, SNX3, SNX9, SOD1, SOD3, SORD, SORL1, SPARC, SPAST, SPON2, SPR, SPRR3, SPRY4, SPTAN1, SPTBN1, SQSTM1, SRC, SRI, SRPX2, SSBP1, ST13, STAT1, STC2, STIP1, STMN1, STOM, STX12, STX2, STX3, STX4, STX7, STXBP1, STXBP2, STXBP3, SUB1, SUSD2, SVEP1, SYNE1, SYNGR2, TACSTD2, TAGLN, TAGLN2, TALDO1, TARS1, TAX1BP3, TCP1, TFG, TFPI, TFRC, TGFB1, TGFB2, TGFBI, TGM3, THBS1, THBS2, THY1, TIMP1, TIMP2, TIMP3, TINAGL1, TKFC, TKT, TLN1, TMBIM1, TMED10, TMED2, TMEM109, TMEM51, TNC, TNPO3, TOLLIP, TOR1B, TPBG, TPI1, TPM1, TPM3, TPM4, TPP1, TPRG1L, TRAP1, TSG101, TSN, TSNAX, TSPAN1, TSPAN14, TSPAN15, TSPAN4, TSPAN6, TSPAN9, TTLL3, TTN, TTYH3, TUBA1A, TUBA1B, TUBA1C, TUBA3C, TUBA4A, TUBA4B, TUBB, TUBB2A, TUBB2B, TUBB3, TUBB6, TUFM, TWF2, TXN, TXNDC17, TXNDC5, UBA1, UBA52, UBC, UBE2N, UBE2V2, UEVLD, UGDH, UGP2, UTRN, UXS1, VAMP3, VAMP5, VAMP7, VAMP8, VAPA, VASN, VASP, VAT1, VCAN, VCL, VCP, VIM, VPS13C, VPS25, VPS28, VPS35, VPS36, VPS37B, VPS37C, VPS4A, VPS4B, VTA1, VTN, VWA1, WARS1, WDR1, XPO1, XRCC5, XRCC6, YBX1, YES1, YWHAB, YWHAE, YWHAG, YWHAH, YWHAQ, YWHAZ, ZMPSTE24

Column: 12953_2014_50_MOESM2_ESM.xlsx-3_Paca44_data_VP_EC-Gene_symbol_Paca44
Genes (862): AARS1, ABHD10, ACAT2, ACLY, ACOT2, ACOT7, ACP1, ACTB, ACTBL2, ACTG1, ACTL6A, ACTN1, ACTR1A, ACTR2, ACTR3, ACYP1, ADAM10, ADAM17, ADAM9, ADGRG6, ADH5, ADPRS, ADSL, AHSA1, AIMP1, AIMP2, AIP, AK1, AK2, AKR1A1, AKR1C3, ALDH1A3, ALDH3A1, ANG, ANGPTL4, ANP32A, ANP32B, ANP32E, AP1B1, AP1S1, APEX1, API5, APLP2, APOC1, APOH, APP, AREG, ARHGDIA, ARHGDIB, ARPC1B, ARPC2, ARPC3, ARPC5, ARPC5L, ASAH1, ASNS, ATIC, ATP5F1B, ATP6AP1, ATRN, ATXN10, B2M, B3GALT6, B3GAT3, B3GNT2, B3GNT3, B4GALT1, BANF1, BAX, BCCIP, BID, BKGD, BLVRB, BMP1, BOLA2, BPNT1, BPNT2, BTD, BTF3, BTF3L4, BUB3, BZW2, C11orf68, C1QBP, C1R, CA2, CAB39, CACHD1, CACYBP, CADM4, CALB2, CALU, CANT1, CANX, CAPG, CAPN1, CAPNS1, CAPS, CAPZA1, CAPZA2, CARS1, CBX1, CBX3, CBX5, CCN1, CCN2, CCS, CCT2, CCT3, CCT4, CCT5, CCT6A, CCT7, CCT8, CD44, CD55, CDC37, CDH1, CDH3, CDK3, CDK6, CDON, CDV3, CELSR1, CFAP20, CFD, CFH, CFL2, CFP, CHID1, CHORDC1, CHST11, CHST14, CIAO1, CKB, CLDN6, CLIC3, CLN5, CLSTN1, CLSTN3, CLTC, CLU, CMPK1, CNBP, CNDP2, CNOT12, CNPY2, COCH, COL12A1, COL18A1, COLGALT1, COMT, COPA, COPB2, COPE, COPG1, COPS2, COPS3, COPS4, COPS5, COPS8, COPZ1, CORO1C, COTL1, CPOX, CRABP2, CRIM1, CRK, CRKL, CRYZ, CS, CSE1L, CSRP1, CSTB, CTHRC1, CTSB, CTSD, CTSH, CTSL, CTSV, CXCL1, CXCL3, CYCS, CYFIP1, CYRIB, CYSRT1, DAG1, DARS1, DBI, DBN1, DCBLD1, DCPS, DCTD, DDAH1, DDAH2, DDB1, DDR1, DDT, DDX39A, DDX6, DENR, DERA, DET1, DFFA, DHFR, DHPS, DKK1, DNAH6, DNAJA1, DNAJB11, DNAJC9, DNPEP, DPP3, DPYSL2, DRG1, DSC2, DSTN, DTD1, DUSP23, DUSP3, DYNC1H1, DYNLL1, ECH1, ECI1, EDF1, EEF1A1, EEF1B2, EEF1D, EEF1E1, EEF1G, EFHD2, EFNA5, EIF1AY, EIF2A, EIF2S1, EIF2S3, EIF3B, EIF3E, EIF3F, EIF3G, EIF3I, EIF3J, EIF3K, EIF3L, EIF3M, EIF4A1, EIF4A2, EIF4A3, EIF4H, EIF5, EIF5A, EIF5A2, EIF6, ELAVL1, ELOC, ENO3, ENOPH1, ENTPD6, EP300, EPCAM, EPHA1, EPRS1, ERH, ERO1A, ERP29, ERP44, ESD, ETF1, EXOSC2, EXOSC5, EXOSC7, EXT1, EXT2, EZR, F11, F7, FAH, FAHD1, FAM20C, FASTKD4, FDPS, FEN1, FGD6, FGFRL1, FH, FKBP1A, FKBP2, FKBP3, FLNA, FLNB, FNTA, FRAS1, FREM2, FSCN1, FUCA1, FUCA2, FUT3, FUT8, G3BP1, GAA, GABARAPL2, GALC, GALNT1, GALNT10, GALNT2, GALNT7, GANAB, GART, GAS6, GBA1, GCLC, GCLM, GCNT1, GDF15, GDI1, GET3, GFUS, GGCT, GLB1, GLCE, GLG1, GLO1, GLOD4, GLRX3, GM2A, GMPS, GNAI2, GNPNAT1, GNPTG, GOLM1, GPC4, GPI, GPR78, GRN, GRPEL1, GSS, GSTT1, HAPLN3, HARS1, HAT1, HBA2, HBB, HDGF, HIKESHI, HINT1, HLA-A, HLA-B, HLA-C, HLA-DRB1, HLA-DRB5, HMBS, HMGA1, HMGB1, HMGB2, HMGB3, HMGCS1, HNRNPA1, HNRNPA2B1, HNRNPAB, HNRNPC, HNRNPD, HNRNPF, HNRNPH1, HNRNPK, HNRNPL, HNRNPR, HS3ST1, HSP90AA1, HSP90B1, HSPA1L, HSPA8, HSPE1, HSPG2, HSPH1, HTRA1, HUWE1, HYAL1, IDI1, IDS, IFI30, IGF2, IGF2R, IGFBP1, IGFBP3, IGFBP4, IGFBP6, IL18, IL1RAP, ILF2, ILF3, IMPA1, INPP1, INS, IPO7, IPO9, IQGAP1, ISG15, ISOC1, ISYNA1, ITGA6, ITGB4, ITM2B, JAG1, KARS1, KLK10, KLK11, KLK5, KLK8, KPNA2, KPNA4, KYAT3, LACTB2, LAMA3, LAMB3, LAMC2, LAMP1, LASP1, LCN2, LDLR, LFNG, LIF, LIPA, LMAN2, LMNA, LMNB1, LMNB2, LNPEP, LOXL4, LRIG2, LSM12, LSM2, LTA4H, LTBP1, LTBP2, LTBP3, LY6E, LY75, LYAR, LYPLA1, LYPLA2, MAB21L4, MAN1A1, MAN1B1, MAN2A1, MAN2B2, MANF, MAPK1, MAPRE1, MAT2B, MATN2, MATN3, MBTPS1, MCM6, MDH1, MDH2, MEGF8, MESD, METAP2, METRNL, MFAP5, MGAT1, MGAT5, MIA, MICA, MIF, MILR1, MINPP1, MIX23, MMRN2, MRTO4, MSLN, MSN, MST1R, MTAP, MTHFD1, MTHFS, MTPN, MUC16, MVD, MYDGF, MYG1, MYH9, MYL6B, MYO18A, MYO18B, NAA10, NAA15, NACA, NAGA, NAMPT, NANS, NAP1L1, NAPRT, NARS1, NASP, NAXE, NDST1, NECTIN4, NEO1, NIBAN2, NID1, NIT2, NOMO1, NOTCH1, NPC2, NPM1, NRP1, NSFL1C, NT5C2, NT5DC1, NT5E, NTN4, NUCB1, NUCB2, NUCLEOLIN, NUDC, NUDCD1, NUDCD2, NUDT1, NUDT2, NUDT21, NUDT3, NUDT5, NUP210, NUP37, NUTF2, NXN, OLA1, OSBP, OSMR, OSTF1, OTUB1, OVCA2, PA2G4, PABPC1, PACSIN2, PAFAH1B1, PAICS, PAK2, PAM, PCBP1, PCBP2, PCDH20, PCDH7, PCDH9, PCDHB2, PCID2, PCMT1, PCOLCE2, PCSK5, PCSK9, PDAP1, PDCD10, PDGFA, PDGFB, PDIA3, PDIA4, PDIA6, PDXK, PDZD11, PEBP1, PEDS1-UBE2V1, PEPD, PFDN2, PGD, PGK1, PGLS, PGM1, PGM2, PGP, PIN1, PIN4, PIR, PITPNB, PKM, PLA2G15, PLAU, PLAUR, PLEC, PLIN3, PLOD1, PLOD3, PLPBP, PLS1, PLS3, PLXND1, PMS2, PNPO, POC1B, POLR2H, POTEE, PPA1, PPIA, PPIC, PPIL3, PPP1R7, PPP2CA, PPP2R1A, PPP2R2B, PPP3CA, PPP5C, PPP6C, PPP6R3, PPT1, PRDX1, PRDX3, PRDX5, PRDX6, PRKACA, PRKACB, PRKAR1A, PRKCSH, PRMT1, PRNP, PROCR, PRPF19, PRRT1, PRSS22, PRSS23, PSAP, PSMA1, PSMB8, PSMC2, PSMC3, PSMC5, PSMC6, PSMD1, PSMD10, PSMD11, PSMD12, PSMD13, PSMD14, PSMD3, PSMD6, PSMD7, PSME1, PSME2, PSME3, PSPH, PTGES3, PTPA, PTPRF, PTPRJ, PTPRK, PURA, PYGB, PYGM, QDPR, QNG1, QSOX1, RAB2A, RAB2B, RACK1, RAD23A, RAD23B, RAN, RARRES1, RARS1, RBBP4, RBBP7, RBM3, RBM8A, RBMX, RCC2, RCN1, REXO2, RHOC, RIDA, RNASE4, RNASET2, RNH1, RNPC3, RNPEP, RO60, RPE, RPIA, RPL10A, RPL22, RPL24, RPL35A, RPL5, RPLP0, RPRD1B, RPS10, RPS11, RPS12, RPS13, RPS15A, RPS19, RPS21, RPS23, RPS28, RPS5, RPS7, RPS8, RPSA, RPTN, RTEL1, RUVBL1, RUVBL2, S100A11, S100A13, S100A4, SCG2, SDCBP, SDF4, SEC13, SEC14L2, SEC22B, SEMA3A, SEMA3C, SEMA4B, SEMA4D, SEPHS1, SEPTIN11, SERBP1, SERPINB5, SERPINB6, SERPINB9, SERPINE1, SERPINE2, SERPINH1, SERPINI1, SET, SEZ6L2, SF3B3, SF3B5, SF3B6, SFN, SH3BGRL, SH3BGRL3, SIAE, SKIC8, SKP1, SLC2A1, SLC3A2, SLITRK4, SLPI, SMC3, SMS, SND1, SNRNP200, SNRPD3, SNRPF, SNX20, SOD1, SORD, SORT1, SPINT1, SPINT2, SPTAN1, SPTBN1, SRM, SRP14, SRP9, SRPX2, SRSF3, SRSF7, SSB, SSBP1, ST13, STAT3, STIP1, STMN1, STRAP, SUB1, SUMF1, SUMF2, SUPT16H, SYK, SYNCRIP, TAF9, TAGLN2, TARS1, TARS3, TATDN1, TAX1BP3, TBCA, TBCB, TBL1XR1, TCEA1, TCP1, TGFB1, TGFB2, TGFBI, TGFBR3, TGM2, THBS1, THOP1, TIGAR, TIMP1, TIMP2, TINAGL1, TKFC, TMED10, TMOD3, TMPO, TNFRSF21, TNFRSF6B, TNPO1, TOR1AIP2, TOR1B, TPI1, TPM3, TPP1, TPP2, TPT1, TRIM25, TRIM28, TTLL3, TUBA1B, TUBA1C, TUBA4A, TUBAL3, TUBB, TUBB4B, TWF1, TWSG1, TXN, TXNDC17, TXNDC5, TXNL1, UAP1, UBA1, UBC, UBE2D2, UBE2I, UBE2N, UBE2V2, UBFD1, UBR4, UBXN1, UCHL3, UGGT1, UGP2, ULBP2, UROD, USP14, USP5, USP9X, UXS1, VAT1, VBP1, VEGFA, VPS26A, VPS29, VPS35, VTA1, VWA1, WARS1, WDR1, WDR12, WDR5, WDR77, XPO1, XPOT, XRCC5, XRCC6, YARS1, YBX1, YWHAB, YWHAG

Column: 12953_2014_50_MOESM2_ESM.xlsx-3_Paca44_data_VP_EC-Paca_versus_EXOCARTA_GS_DOWNLOAD_20062014
Genes (936): A2M, A2ML1, AARS1, ABCC1, ABI1, ACAT2, ACLY, ACOT7, ACP1, ACSL4, ACTA1, ACTB, ACTBL2, ACTG1, ACTL6A, ACTN1, ACTN4, ACTR1A, ACTR2, ACTR3, ACTR3B, ADAM10, ADAM9, ADH5, ADSL, ADSS2, AGRN, AHCY, AHSA1, AK1, AK2, AKAP9, AKR1A1, ALCAM, ALDH1A3, ALDH3B1, ALDOA, ALDOC, ALPP, ANG, ANGPTL4, ANP32B, ANXA1, ANXA11, ANXA2, ANXA3, ANXA5, AP1B1, AP1S1, APEH, APEX1, APLP2, APOA1, APOA2, APOD, APOH, APP, ARF1, ARF3, ARF4, ARF5, ARHGAP1, ARHGDIA, ARHGDIB, ARPC1B, ARPC2, ARPC3, ARPC5, ARPC5L, ARRDC1, ASAH1, ASNS, ATIC, ATP1A1, ATP1B1, ATP2B1, ATP2B4, ATP5F1B, ATP6AP1, ATP6AP2, ATRN, AXL, AZGP1, B2M, B3GAT3, B4GALT1, BAIAP2, BAX, BCAM, BKGD, BLMH, BLVRB, BSG, BUB3, C11orf52, C1QBP, C1R, C3, CA2, CAB39, CACYBP, CAD, CALB2, CALM3, CALML3, CALR, CALU, CAND1, CANX, CAPG, CAPN1, CAPNS1, CAPS, CAPZA1, CAPZA2, CARS1, CASP14, CAV1, CCN1, CCT2, CCT3, CCT4, CCT5, CCT6A, CCT7, CCT8, CD151, CD44, CD46, CD55, CD59, CD63, CD81, CD82, CD9, CD99, CDC37, CDC42, CDCP1, CDH1, CDSN, CFAP20, CFB, CFD, CFH, CFI, CFL1, CFL2, CFTR, CHID1, CHMP1A, CHMP1B, CHMP2A, CHMP4B, CHST14, CIB1, CIT, CKB, CLDN1, CLDN3, CLDN4, CLEC11A, CLIC1, CLIC3, CLIC4, CLSTN1, CLTC, CLU, CMPK1, CNDP2, CNN2, CNOT12, CNP, COL12A1, COL18A1, COL3A1, COL6A1, COLGALT1, COMT, COPA, COPB2, COPS3, COPS4, COPS8, CORO1C, COTL1, CPNE3, CPNE5, CPNE8, CRABP2, CRK, CRMP1, CRYZ, CS, CSE1L, CSF1, CSRP1, CST3, CST4, CST6, CSTB, CTNNA1, CTNNB1, CTNND1, CTSA, CTSB, CTSC, CTSD, CTSL, CTSZ, CXADR, CYCS, CYFIP1, CYRIB, CYSRT1, DAG1, DARS1, DBI, DCD, DDAH1, DDAH2, DDB1, DDR1, DDT, DDX6, DERA, DHX15, DIP2B, DKK1, DLG1, DNAJA1, DNAJB11, DNPEP, DPP3, DPYSL2, DSC2, DSG1, DSG2, DSP, DSTN, DUT, DYNC1H1, DYNLL1, ECE1, ECH1, EEF1A1, EEF1A2, EEF1D, EEF1E1, EEF1G, EEF2, EFNB1, EGFR, EHD1, EHD2, EHD3, EHD4, EIF2S1, EIF2S3, EIF3B, EIF3E, EIF3I, EIF4A1, EIF4A2, EIF4A3, EIF4H, EIF5A, EIF6, ELAVL1, ELMO1, ELOC, EMB, ENO1, ENO3, EPCAM, EPHA2, EPHB2, EPRS1, ERAP1, ERBB4, ERO1A, ERP29, ESD, EXT1, EXT2, EZR, F11, F11R, F3, F7, FABP5, FAH, FAM20C, FASN, FAT1, FDPS, FEN1, FGD6, FGFRL1, FH, FHL2, FKBP1A, FKBP4, FLG, FLG2, FLNA, FLNB, FSCN1, FTH1, FTL, FUCA1, FUCA2, FURIN, FUT3, FUT8, GAA, GALNT2, GANAB, GAPDH, GART, GAS6, GCLC, GDF15, GDI1, GDI2, GET3, GFUS, GGCT, GIPC1, GLB1, GLG1, GLO1, GLRX3, GLUD1, GM2A, GNAI2, GNAI3, GNAS, GNB1, GNB2, GNG12, GNG5, GNPDA1, GNPNAT1, GNPTG, GNS, GOLGA7, GOT1, GOT2, GPC1, GPC4, GPI, GPRC5A, GRB2, GRHPR, GRN, GSN, GSR, GSS, GSTO1, GSTP1, H2AC4, H2AZ2, H2BC13, H2BC21, H3-4, H3C14, H4C4, HAPLN3, HBA2, HBB, HEXA, HEXB, HINT1, HLA-A, HLA-B, HLA-C, HLA-DQB1, HLA-DRA, HLA-DRB1, HLA-DRB5, HMGA1, HMGB1, HNRNPA2B1, HNRNPAB, HNRNPC, HNRNPD, HNRNPF, HNRNPH1, HNRNPK, HNRNPL, HNRNPR, HP, HPRT1, HPX, HRNR, HSP90AA1, HSP90AB1, HSP90B1, HSPA1A, HSPA1L, HSPA4, HSPA8, HSPB1, HSPD1, HSPE1, HSPG2, HSPH1, HTRA1, HUWE1, HYOU1, IDH1, IDI1, IFI30, IFITM2, IGF2R, IGFBP3, IGFBP4, IGFBP6, IGSF8, IL1RAP, ILF2, ILF3, ILK, IMPA1, IPO5, IPO7, IQGAP1, ITGA2, ITGA3, ITGA6, ITGAV, ITGB1, ITGB4, ITGB5, ITM2B, JUP, KLK5, KLK6, KPNB1, KRAS, LACRT, LACTB2, LAMA3, LAMA5, LAMB1, LAMB2, LAMB3, LAMC1, LAMC2, LAMP1, LAMP2, LAP3, LASP1, LCN1, LCN2, LDHA, LDLR, LFNG, LGALS1, LGALS3, LGALS3BP, LGMN, LIF, LIN7C, LMAN1, LMAN2, LMNA, LMNB1, LNPEP, LOXL4, LPAR1, LRG1, LRP2, LRP6, LSR, LTA4H, LTBP1, LTBP2, LTBP3, LTF, LY75, LYAR, LYN, LYPLA2, LYZ, MAB21L4, MAN1A1, MAN2A1, MAP4K4, MAPK1, MARCKS, MARCKSL1, MAT2A, MDH1, MDH2, ME1, MEAK7, MEGF8, METRNL, MGAT1, MICA, MIF, MINPP1, MMP14, MMRN2, MOGS, MPZL1, MPZL2, MSLN, MSN, MTAP, MTHFD1, MTPN, MUC1, MUC16, MVB12A, MVP, MYADM, MYDGF, MYH9, MYL6B, MYO18A, MYO1C, MYOF, NAA50, NACA, NAGLU, NAMPT, NAP1L1, NAPRT, NARS1, NCKAP1, NCSTN, NECTIN2, NEU1, NIBAN2, NID1, NIT2, NME1, NOMO1, NOTCH1, NPM1, NRAS, NRP1, NT5E, NUCB1, NUCB2, NUCLEOLIN, NUDC, NUDT5, NUTF2, OLA1, OSTF1, OTUB1, P4HB, PA2G4, PABPC1, PACSIN2, PACSIN3, PAFAH1B1, PAFAH1B2, PAICS, PAM, PARK7, PARP4, PCBP1, PCBP2, PCMT1, PCSK9, PDCD10, PDCD6, PDCD6IP, PDGFA, PDIA3, PDIA4, PDIA6, PDXK, PEBP1, PEDS1-UBE2V1, PEPD, PFAS, PFN1, PFN2, PGAM1, PGAM2, PGD, PGK1, PGLS, PGM1, PGM2, PIP, PKM, PKP1, PKP3, PLAU, PLAUR, PLEC, PLOD1, PLOD3, PLP2, PLS1, PLS3, PLSCR1, PLXNA1, PLXNB2, PLXND1, PNP, PODXL, PPA1, PPIA, PPIB, PPME1, PPP1CC, PPP1R7, PPP2CA, PPP2R1A, PPT1, PRCP, PRDX1, PRDX2, PRDX3, PRDX4, PRDX5, PRDX6, PRKACA, PRKACB, PRKCSH, PRKDC, PRMT1, PRNP, PROCR, PROM2, PRSS22, PRSS23, PRSS3, PSAP, PSMA1, PSMA2, PSMA3, PSMA4, PSMA5, PSMA6, PSMA7, PSMB1, PSMB10, PSMB2, PSMB3, PSMB4, PSMB5, PSMB6, PSMB7, PSMB8, PSMB9, PSMC1, PSMC2, PSMC5, PSMC6, PSMD1, PSMD10, PSMD11, PSMD12, PSMD13, PSMD14, PSMD2, PSMD3, PSMD6, PSMD7, PSME1, PSME2, PSME3, PTGES3, PTGFRN, PTPRF, PTPRJ, PTPRK, PTTG1IP, PTX3, PYGB, QDPR, QSOX1, RAB10, RAB11B, RAB14, RAB1A, RAB1B, RAB25, RAB2A, RAB34, RAB35, RAB5A, RAB5B, RAB5C, RAB7A, RAB8A, RAC1, RAC2, RACK1, RALA, RALB, RAN, RAP1B, RAP2B, RAP2C, RARRES1, RARS1, RBM3, RBM8A, RBMX, RCC2, RDX, RHOA, RHOC, RHOF, RIDA, RNH1, RNPEP, RP2, RPL10A, RPL11, RPL12, RPL22, RPL23, RPL24, RPL28, RPL30, RPL35A, RPL4, RPL5, RPL7, RPLP0, RPLP1, RPLP2, RPN1, RPS10, RPS11, RPS13, RPS14, RPS15A, RPS16, RPS18, RPS19, RPS21, RPS28, RPS3, RPS3A, RPS5, RPS7, RPS8, RPSA, RRAS, RSU1, RUVBL1, RUVBL2, S100A11, S100A13, S100A14, S100A16, S100A4, S100A6, S100A8, S100A9, SAA4, SCARB1, SCGB2A1, SCRIB, SDC1, SDC4, SDCBP, SDCBP2, SDF4, SEC13, SEC22B, SEC23A, SEMA7A, SEPTIN11, SERBP1, SERINC5, SERPINA5, SERPINB1, SERPINB12, SERPINB3, SERPINB6, SERPINB9, SERPINE1, SERPINE2, SERPINH1, SET, SFN, SFT2D2, SH3BGRL, SH3BGRL3, SIAE, SLC16A1, SLC16A3, SLC1A4, SLC1A5, SLC29A1, SLC2A1, SLC38A1, SLC38A2, SLC39A14, SLC3A2, SLC44A1, SLC44A2, SLC5A6, SLC7A5, SLPI, SMC3, SNAP23, SND1, SNRPD3, SNX18, SNX33, SOD1, SOD3, SORD, SORL1, SORT1, SPTAN1, SPTBN1, SRC, SRGN, SRI, SRM, SRPX2, SSBP1, ST13, ST14, STIP1, STMN1, STX4, STXBP3, SUB1, SUMF2, SUSD2, SYK, SYNCRIP, TACSTD2, TAGLN2, TALDO1, TARS1, TAX1BP3, TBCA, TCP1, TFRC, TGFB1, TGFB2, TGFBI, TGFBR3, TGM2, TGM3, THBD, THBS1, TIMP1, TIMP2, TINAGL1, TKFC, TKT, TLN1, TM4SF1, TMBIM1, TMED10, TOLLIP, TOR1B, TPI1, TPM3, TPM4, TPP1, TPP2, TRIP10, TSG101, TSN, TSPAN1, TSPAN14, TSPAN15, TSPAN3, TSPAN4, TSPAN6, TTLL3, TTYH3, TUBA1B, TUBA1C, TUBA4A, TUBB, TUBB2B, TUBB6, TXN, TXNDC17, TXNDC5, TXNRD1, UBA1, UBA52, UBC, UBE2D2, UBE2N, UBE2V2, UBXN1, UGP2, ULBP2, USP14, USP5, USP9X, UXS1, VAMP8, VASN, VASP, VAT1, VBP1, VCAN, VCL, VCP, VEGFA, VPS13C, VPS26A, VPS28, VPS35, VPS37B, VPS4B, VTA1, VTN, VWA1, WARS1, WASF2, WDR1, XPNPEP1, XPO1, XRCC5, YBX1, YES1, YWHAB, YWHAE, YWHAG, YWHAH, YWHAQ, YWHAZ

Column: 12953_2014_50_MOESM2_ESM.xlsx-4_Paca_EPCAM_Affi_enriched-EXOCARTA_GS_DOWNLOAD_20062014
Genes (238): ABCC1, ABI1, ACSL4, ACTA1, ACTG1, ADAM10, ADAM9, ALDH3B1, ANXA1, ANXA11, ANXA2, ANXA3, ANXA5, APOD, ARF3, ARF4, ARF5, ARHGDIB, ARRDC1, ATP1A1, ATP1B1, ATP2B1, ATP2B4, ATP6AP2, AZGP1, B2M, BAIAP2, BLMH, BSG, C11orf52, C3, CALML3, CCT6A, CD151, CD46, CD55, CD63, CD81, CD82, CD9, CDC42, CDH1, CFL1, CHMP1A, CHMP1B, CHMP2A, CHMP4B, CIB1, CLDN3, CLDN4, CLIC1, CLIC4, CNP, COL3A1, CPNE3, CPNE5, CPNE8, CTNNA1, CTNNB1, CTNND1, CYFIP1, CYSRT1, DCD, DDR1, DIP2B, DLG1, DSP, EEF1A1, EEF2, EFNB1, EGFR, EHD1, EHD2, EHD3, EHD4, EPCAM, EPHA2, EZR, F11R, F3, FLG2, GIPC1, GNAI2, GNAI3, GNAS, GNB1, GNB2, GNG12, GNG5, GOLGA7, GRB2, H2AC4, HBA2, HBB, HLA-A, HLA-B, HLA-DQB1, HLA-DRA, HLA-DRB5, HRNR, HSPA1A, HSPA8, HSPB1, IGSF8, ITGA2, ITGA3, ITGA6, ITGAV, ITGB1, ITGB4, ITGB5, JUP, KRAS, LAMA3, LGALS3BP, LIN7C, LSR, MAP4K4, MARCKS, MARCKSL1, MIF, MPZL1, MPZL2, MSN, MVB12A, MYADM, MYO1C, NCKAP1, NCSTN, NRAS, NT5E, PACSIN2, PACSIN3, PAFAH1B2, PDCD10, PDCD6, PDCD6IP, PGAM2, PIP, PKM, PKP3, PLP2, PLSCR1, PLXNA1, PLXNB2, PPP1CC, PPP2R1A, PRDX2, PRDX4, PROM2, PSMD2, PTGFRN, RAB10, RAB14, RAB1A, RAB1B, RAB2A, RAB35, RAB5A, RAB5B, RAB5C, RAB7A, RAB8A, RALA, RALB, RAP1B, RAP2B, RAP2C, RDX, RHOA, RHOF, RP2, RPL4, RPN1, RRAS, RSU1, S100A16, S100A8, S100A9, SCARB1, SCRIB, SDCBP, SDCBP2, SERPINB3, SLC16A1, SLC1A4, SLC1A5, SLC29A1, SLC2A1, SLC38A1, SLC38A2, SLC39A14, SLC3A2, SLC44A1, SLC44A2, SLC5A6, SLC7A5, SNAP23, SNX18, SNX33, SRC, SRI, STX4, STXBP3, SUSD2, TACSTD2, TAGLN2, TGM2, TGM3, TLN1, TMBIM1, TOLLIP, TPM4, TRIP10, TSG101, TSPAN1, TSPAN14, TSPAN15, TSPAN4, TSPAN6, TUBA1B, TUBB6, TXN, UBA52, VASP, VCAN, VCL, VPS13C, VPS28, VPS37B, VPS4B, WASF2, WDR1, YES1, YWHAB, YWHAG, YWHAQ, YWHAZ

Column: 12953_2014_50_MOESM2_ESM.xlsx-4_Paca_EPCAM_Affi_enriched-Vesiclpedia_human_prot_GS__download_20062013
Genes (267): ABCC1, ABI1, ACSL4, ACTA1, ACTG1, ADAM10, ADAM9, ALDH3B1, ANXA1, ANXA11, ANXA2, ANXA3, ANXA5, APOD, ARF3, ARF4, ARF5, ARHGDIB, ARRDC1, ATP1A1, ATP1B1, ATP2B1, ATP2B4, ATP6AP2, AZGP1, B2M, BAIAP2, BLMH, BSG, C11orf52, C1QBP, C3, CALML3, CCT6A, CD151, CD46, CD55, CD63, CD81, CD82, CD9, CD99, CDC42, CDCP1, CDH1, CDSN, CFL1, CHMP1A, CHMP1B, CHMP2A, CHMP4B, CIB1, CIT, CLDN3, CLDN4, CLIC1, CLIC4, CNN2, CNP, COL3A1, CPNE3, CPNE5, CPNE8, CRMP1, CTNNA1, CTNNB1, CTNND1, CXADR, CYFIP1, CYSRT1, DCD, DDR1, DHX15, DIP2B, DLG1, DSG1, DSP, EEF1A1, EEF2, EFNB1, EGFR, EHD1, EHD2, EHD3, EHD4, ELMO1, EMB, EPCAM, EPHA2, EZR, F11R, F3, FHL2, FLG, FLG2, GIPC1, GNAI2, GNAI3, GNAS, GNB1, GNB2, GNG12, GNG5, GOLGA7, GRB2, H2AC4, HBA2, HBB, HLA-A, HLA-B, HLA-DQB1, HLA-DRA, HLA-DRB5, HRNR, HSPA1A, HSPA8, HSPB1, IGSF8, ILK, ITGA2, ITGA3, ITGA6, ITGAV, ITGB1, ITGB4, ITGB5, JUP, KRAS, LAMA3, LGALS3BP, LIN7C, LPAR1, LSR, LYN, MAP4K4, MARCKS, MARCKSL1, MEAK7, MIF, MMP14, MOGS, MPZL1, MPZL2, MSN, MVB12A, MYADM, MYO1C, MYOF, NCKAP1, NCSTN, NECTIN2, NRAS, NT5E, PACSIN2, PACSIN3, PAFAH1B2, PDCD10, PDCD6, PDCD6IP, PGAM2, PIP, PKM, PKP1, PKP3, PLP2, PLSCR1, PLXNA1, PLXNB2, PPP1CC, PPP2R1A, PRDX2, PRDX4, PROM2, PRSS3, PSMC1, PSMD2, PTGFRN, RAB10, RAB14, RAB1A, RAB1B, RAB2A, RAB35, RAB5A, RAB5B, RAB5C, RAB7A, RAB8A, RALA, RALB, RAP1B, RAP2B, RAP2C, RDX, RHOA, RHOF, RP2, RPL4, RPN1, RRAS, RSU1, S100A16, S100A8, S100A9, SCARB1, SCRIB, SDCBP, SDCBP2, SEC23A, SERPINB3, SLC16A1, SLC1A4, SLC1A5, SLC29A1, SLC2A1, SLC38A1, SLC38A2, SLC39A14, SLC3A2, SLC44A1, SLC44A2, SLC5A6, SLC7A5, SNAP23, SNX18, SNX33, SRC, SRI, ST14, STX4, STXBP3, SUSD2, TACSTD2, TAGLN2, TGM2, TGM3, THBD, TLN1, TM4SF1, TMBIM1, TOLLIP, TPM4, TRIP10, TSG101, TSPAN1, TSPAN14, TSPAN15, TSPAN4, TSPAN6, TUBA1B, TUBB6, TXN, UBA52, VASP, VCAN, VCL, VPS13C, VPS28, VPS37B, VPS4B, WASF2, WDR1, YES1, YWHAB, YWHAG, YWHAQ, YWHAZ

Column: 12953_2014_50_MOESM2_ESM.xlsx-5Paca44_EVbasedVP_EC_PANC_HPDEc-human_protGS_VesiclEpedia_download_20062013; 12953_2014_50_MOESM2_ESM.xlsx-Tabelle1-human_protGS_VesiclEpedia_download_20062013
Genes (526): A2M, A2ML1, ABCC1, ABI1, ACSL4, ACTA1, ACTB, ACTG1, ACTN1, ACTN4, ACTR3B, ADAM10, ADAM9, ADSS2, AGRN, AHCY, AKAP9, ALCAM, ALDH1A3, ALDH3B1, ALDOA, ALDOC, ALPP, ANP32B, ANXA1, ANXA11, ANXA2, ANXA3, ANXA5, APEH, APLP2, APOA1, APOA2, APOD, APP, ARF1, ARF3, ARF4, ARF5, ARHGAP1, ARHGDIB, ARRDC1, ATP1A1, ATP1B1, ATP2B1, ATP2B4, ATP6AP2, ATRN, AXL, AZGP1, B2M, BAIAP2, BCAM, BLMH, BSG, C11orf52, C1QBP, C3, CAD, CALM3, CALML3, CALR, CAND1, CASP14, CAV1, CCT6A, CD151, CD44, CD46, CD55, CD59, CD63, CD81, CD82, CD9, CD99, CDC42, CDCP1, CDH1, CDSN, CFB, CFI, CFL1, CFTR, CHMP1A, CHMP1B, CHMP2A, CHMP4B, CIB1, CIT, CLDN1, CLDN3, CLDN4, CLEC11A, CLIC1, CLIC4, CLSTN1, CNN2, CNP, COL3A1, COL6A1, CPNE3, CPNE5, CPNE8, CRMP1, CSF1, CST3, CST4, CST6, CTNNA1, CTNNB1, CTNND1, CTSA, CTSB, CTSC, CTSD, CTSZ, CXADR, CYFIP1, CYSRT1, DAG1, DCD, DDB1, DDR1, DHX15, DIP2B, DLG1, DNPEP, DSG1, DSG2, DSP, DUT, ECE1, EEF1A1, EEF1A2, EEF2, EFNB1, EGFR, EHD1, EHD2, EHD3, EHD4, EIF4A1, ELMO1, EMB, ENO1, EPCAM, EPHA2, EPHB2, ERAP1, ERBB4, EZR, F11R, F3, FABP5, FASN, FAT1, FDPS, FH, FHL2, FKBP1A, FKBP4, FLG, FLG2, FTH1, FTL, FUCA1, FUCA2, FURIN, GAA, GAPDH, GAS6, GDI2, GIPC1, GLB1, GLUD1, GNAI2, GNAI3, GNAS, GNB1, GNB2, GNG12, GNG5, GNPDA1, GNS, GOLGA7, GOT1, GOT2, GPC1, GPI, GPRC5A, GRB2, GRHPR, GSN, GSR, GSTO1, GSTP1, H2AC4, H2AZ2, H2BC13, H2BC21, H3-4, H3C14, H4C4, HBA2, HBB, HEXA, HEXB, HLA-A, HLA-B, HLA-DQB1, HLA-DRA, HLA-DRB5, HP, HPRT1, HPX, HRNR, HSP90AA1, HSP90AB1, HSPA1A, HSPA4, HSPA5, HSPA8, HSPB1, HSPD1, HYOU1, IDH1, IFITM2, IGF2R, IGSF8, ILK, IPO5, ITGA2, ITGA3, ITGA6, ITGAV, ITGB1, ITGB4, ITGB5, JUP, KLK6, KPNB1, KRAS, LACRT, LAMA3, LAMA5, LAMB1, LAMB2, LAMC1, LAMP1, LAMP2, LAP3, LCN1, LCN2, LDHA, LDLR, LFNG, LGALS1, LGALS3, LGALS3BP, LGMN, LIN7C, LMAN1, LNPEP, LPAR1, LRG1, LRP2, LRP6, LSR, LTF, LYN, LYZ, MAP4K4, MARCKS, MARCKSL1, MAT2A, MDH1, ME1, MEAK7, MEGF8, MIF, MMP14, MOGS, MPZL1, MPZL2, MSLN, MSN, MUC1, MUC16, MVB12A, MVP, MYADM, MYO1C, MYOF, NAA50, NAGLU, NCKAP1, NCSTN, NECTIN2, NEU1, NME1, NPEPPS, NRAS, NT5E, P4HB, PACSIN2, PACSIN3, PAFAH1B2, PARK7, PARP4, PCSK9, PDCD10, PDCD6, PDCD6IP, PDIA3, PDIA6, PEPD, PFAS, PFN1, PFN2, PGAM1, PGAM2, PGK1, PIP, PKM, PKP1, PKP3, PLOD1, PLP2, PLSCR1, PLXNA1, PLXNB2, PLXND1, PNP, PODXL, PPIA, PPIB, PPME1, PPP1CC, PPP2R1A, PRCP, PRDX1, PRDX2, PRDX4, PRKCSH, PRKDC, PROM2, PRSS3, PSMA1, PSMA2, PSMA3, PSMA4, PSMA5, PSMA6, PSMA7, PSMB1, PSMB10, PSMB2, PSMB3, PSMB4, PSMB5, PSMB6, PSMB7, PSMB8, PSMB9, PSMC1, PSMD2, PTGFRN, PTPRF, PTPRJ, PTPRK, PTTG1IP, PTX3, QSOX1, RAB10, RAB11B, RAB14, RAB1A, RAB1B, RAB25, RAB2A, RAB34, RAB35, RAB5A, RAB5B, RAB5C, RAB7A, RAB8A, RAC1, RAC2, RALA, RALB, RAP1B, RAP2B, RAP2C, RDX, RHOA, RHOF, RP2, RPL10A, RPL11, RPL12, RPL23, RPL28, RPL30, RPL4, RPL7, RPLP0, RPLP1, RPLP2, RPN1, RPS14, RPS16, RPS18, RPS3, RPS3A, RRAS, RSU1, S100A14, S100A16, S100A6, S100A8, S100A9, SAA4, SCARB1, SCGB2A1, SCRIB, SDC1, SDC4, SDCBP, SDCBP2, SEC23A, SEMA7A, SERINC5, SERPINA5, SERPINB1, SERPINB12, SERPINB3, SERPINH1, SET, SFT2D2, SLC16A1, SLC16A3, SLC1A4, SLC1A5, SLC29A1, SLC2A1, SLC38A1, SLC38A2, SLC39A14, SLC3A2, SLC44A1, SLC44A2, SLC5A6, SLC7A5, SNAP23, SNX18, SNX33, SOD3, SORL1, SRC, SRGN, SRI, SSBP1, ST14, STX4, STXBP3, SUSD2, TACSTD2, TAGLN2, TALDO1, TARS1, TFRC, TGFBI, TGM2, TGM3, THBD, TIMP2, TKT, TLN1, TM4SF1, TMBIM1, TOLLIP, TPM4, TRIP10, TSG101, TSN, TSPAN1, TSPAN14, TSPAN15, TSPAN3, TSPAN4, TSPAN6, TTYH3, TUBA1B, TUBA1C, TUBA4A, TUBB2B, TUBB6, TXN, TXNRD1, UBA52, UBE2N, UGP2, VAMP8, VASN, VASP, VCAN, VCL, VCP, VPS13C, VPS28, VPS37B, VPS4B, VTN, WARS1, WASF2, WDR1, XPNPEP1, YES1, YWHAB, YWHAE, YWHAG, YWHAH, YWHAQ, YWHAZ
